Gene lists read by software from the paper's tables and supplementary files (Rummagene). Names were converted to human gene symbols, whatever the organism studied; row order is not kept.

Genes (8): ABCC1, GCLC, GGT7, GPX1, GSR, GSS, GSTM1, GSTM2
Column: 42255_2024_1155_MOESM13_ESM.xlsx-Fig_8h-Unnamed_0; 42255_2024_1155_MOESM13_ESM.xlsx-Fig_8i-Unnamed_1

Paper: PMC11599059
